Gene lists read by software from the paper's tables and supplementary files (Rummagene). Names were converted to human gene symbols, whatever the organism studied; row order is not kept.

Genes (19): ADH5, ACOX1, FADS2, SHMT1, GHITM, MFAP4, C3, PCK2, EPHX2, MASP1, TNIP1, MSMO1, CLDN2, ACACA, HMOX1, LPL, DGAT2, EGLN2, GLRX
Column: 41598_2017_Article_9264.nxml--Gene_abbreviation
Caption: We selected 15 DE miRNAs (Table 3) and 26 DE mRNAs (Table **4**)  The 26 differentially expressed mRNAs in heat-stressed GIFT liver verified by mRNA-SeqMFAP4GHITMEGLN2GLRXC3TNIP1AQP10aHMOX1FADS2DGAT2MSMO1SC5dEPHX2MGST3bCYP3a65LPLAGXTBPCK2SHMT1ACOX1ADH5ACACAHSP90b1MASP1CLDN2CALR3a

Paper: PMC5562739
